Paper: PMC12251217
Source: Rummagene, which extracts columns of genes from supplementary tables. Genes are given as human symbols even where the study used another organism, and not in the table's order.

Column: pcbi.1013179.s002.csv--Ensembl_ID
Genes (525): AARSD1 ABCB6 ABCC10 ABHD11 ABHD14B ABHD16A ACAA1 ACAD8 ACADVL ACD ACOT8 ACTR1B ACY1 ADM5 AKR1A1 AKT1S1 ALKBH6 AMDHD2 AMH ANAPC2 ANAPC4 ANKRD9 ANKS3 ANKZF1 AP1G2 AP4M1 APBA3 APBB3 APOBEC3D APRT ARFGAP2 ARFIP2 ARFRP1 ARL16 ARRDC1 ASIC4 ASL ATAD3B ATF4 ATOX1 ATP5MC1 ATP5ME ATXN7L2 AUH AUP1 BABAM1 BAX BOLA3 BORCS8 BRD9 BRWD1 BSCL2 BUD23 C15orf40 C1orf35 C1orf50 C20orf203 C21orf58 C2orf68 C8orf82 CACNB1 CAPN10 CBX6 CC2D1B CCDC142 CCDC78 CCNL1 CDK10 CDK5RAP3 CENATAC CENPT CFAP119 CHCHD7 CHORDC1 CHPF2 CHTOP CIAO3 CIRBP CISH CLASRP CLDN15 CLK1 CLK3 COASY COG1 COMMD3 COMMD4 COMTD1 COPS5 COPS6 COQ6 COQ8B COX19 COX20 CPSF4 CRELD1 CSKMT CSNK1E CSNK2B CTC1 CYB5R1 CYBC1 CYTH2 CZIB DALRD3 DBNL DBP DCTN3 DDAH2 DDB2 DDX11 DDX39A DDX39B DDX41 DDX5 DDX51 DDX55 DELE1 DENND4B DGCR8 DMAP1 DNAJC17 DNAJC2 DNM1 DNM2 DNPH1 DOK1 DPH7 DPM2 DRC4 DRC9 DRG2 DUS1L DUS4L DVL2 DXO DYRK1B E2F4 EEF1D EGLN2 EIF2B5 EIF2D EIF4A1 EIF4A2 ELMOD3 EME2 EMG1 ENGASE ENY2 ERVK3-1 ESPL1 EVL EXOC7 EXOSC1 EXOSC2 EXOSC3 EXOSC9 F2RL3 FAAP20 FADS3 FAHD2A FAM131A FAM219B FAM229A FAM76B FAM89B FANCA FASTK FASTKD4 FBXL6 FBXO22 FBXW5 FHIP2B FKBP11 FLAD1 FOXL2NB FSD1L FYRD1 GALE GALT GATD1 GATD3 GBA2 GCDH GFUS GGA1 GLI4 GLYCTK GMPPB GNL3 GPATCH4 GPS1 GPS2 GRHPR GSTK1 GSTZ1 GTF2H4 GTPBP2 GUK1 HAGHL HDDC3 HEMK1 HINT2 HMBS HMG20B HMGN1 HMGN2 HNRNPA3 HNRNPH1 HTRA2 HYPK IDH3B IFRD2 IKBKB IL18BP INO80E IPO4 IQCC ISCA2 ISYNA1 IVNS1ABP JMJD4 JRK KAT8 KCNJ14 KIF22 KLHL17 LBHD1 LMBR1L LOC102724594 LPCAT4 LPIN3 LRCH4 LRRC14 LRRC45 LRWD1 LSM8 LTB4R LTO1 LUC7L3 LY6G5B LZTR1 MACROH2A1 MAPK7 MAT2A MATR3 MCEE MCRIP2 MED22 MELTF METTL3 MIB2 MITD1 MLST8 MMP24OS MNMIP1 MOV10 MPI MPST MRI1 MRNIP MRPL20 MRPL38 MRPL46 MRPL55 MRPS14 MRPS18C MSH5 MSTO1 MTHFD2L MUS81 MUTYH MVK MXD3 MYL5 MZF1 MZT2A NAA10 NAA40 NAA80 NAGK NAT9 NCAPH2 NDUFA11 NDUFA5 NDUFAF3 NDUFAF8 NDUFS3 NDUFS7 NDUFS8 NDUFV1 NECAB3 NELFCD NELFE NIT1 NKIRAS2 NKTR NME3 NOL12 NOP16 NOP53 NPRL2 NSUN5 NT5C NUDT22 OGFOD2 ORMDL2 OSGEP PABPN1 PARP6 PAXX PCGF1 PCYT2 PEX10 PEX6 PFDN5 PGP PHKG2 PHYKPL PIDD1 PIF1 PIN1 PIP4P1 PKMYT1 PLEKHJ1 PNISR PNKP POLD4 POLL POLM POLR2H POLR3E PPIA PPIL2 PPOX PPP1R35 PPP1R3E PROSER3 PRP4K PRPF38B PRPF39 PRR14 PRR22 PRR5 PSD4 PSMC3IP PSME2 PSMG4 PTCD3 PTOV1 PYCR2 PYCR3 QTRT1 RAB24 RABGGTB RBM3 RBM4 RBM45 RCCD1 RELL2 REX1BD RFNG RFX5 RGS14 RHOT2 RMND5B RNASEH2C RNF207 RPAIN RPL10A RPL12 RPL27A RPL28 RPL29 RPL32 RPL37A RPS14 RPS16 RPS19BP1 RPS27 RPS28 RPS29 RPS6KB2 RPS6KL1 RRP1 RUSF1 SAFB2 SAP30BP SARS2 SAT1 SCRN2 SDR39U1 SELENBP1 SELENOH SELENOW SEPTIN5 SERF2 SETD6 SFXN2 SGSM3 SH2B1 SH3GLB2 SHFL SHPRH SIRT7 SIVA1 SKIC2 SLC12A9 SLC25A11 SLC25A39 SLC33A2 SLC37A4 SLC39A4 SLTM SMC4 SMIM1 SMIM29 SMPD2 SMUG1 SNF8 SNX13 SNX22 SPACA6 SPATA33 SPHK2 SPRYD4 SPSB2 SPTA1 SREK1 SRSF1 SRSF10 SRSF5 SRSF7 SSR4 STK16 STOML1 STX10 SURF1 TAF10 TAF1C TAF1D TAFAZZIN TARBP2 TBC1D17 TCHP TEDC1 TEDC2 TEPSIN THAP7 THTPA TMCO6 TMEM134 TMEM138 TMEM150A TMEM161B TMEM222 TMEM234 TMEM258 TMPRSS4 TOP3B TRA2B TRAPPC4 TRAPPC5 TRIM16 TRIM41 TRMT13 TRMT2A TRMT44 TRMU TRNAU1AP TRNT1 TRPT1 TSLIG3C TSPAN17 TSPAN31 TST TTC14 TTC31 TYK2 TYSND1 TYW5 U2AF1 U2AF1L4 U2SURP UAP1L1 UBA5 UBE2I UBXN1 UBXN11 UCP2 UFD1 UHRF2 ULK3 UNC119 UQCRB URM1 UROD USP21 VAMP2 VILL VMP1 VPS52 WDR13 WDR45 WDR55 WDR62 WDR73 WRAP73 YDJC YJEFN3 ZBED6 ZBTB48 ZC3H10 ZFAND2B ZFTRAF1 ZFYVE19 ZGLP1 ZMYND19 ZNF276 ZNF518B ZNF576 ZNF692 ZNF747 ZRANB2 ZWINT

Column: pcbi.1013179.s002.csv--Symbol
Genes (523): AARSD1 ABCB6 ABCC10 ABHD11 ABHD14B ABHD16A ACAA1 ACAD8 ACADVL ACD ACOT8 ACTR1B ACY1 ADM5 AKR1A1 AKT1S1 ALKBH6 AMDHD2 AMH ANAPC2 ANAPC4 ANKRD9 ANKS3 ANKZF1 AP1G2 AP4M1 APBA3 APBB3 APOBEC3D APRT ARFGAP2 ARFIP2 ARFRP1 ARL16 ARRDC1 ASIC4 ASL ATAD3B ATF4 ATOX1 ATP5MC1 ATP5ME ATXN7L2 AUH AUP1 BABAM1 BAX BOLA3 BORCS8 BRD9 BRWD1 BSCL2 BUD23 C15orf40 C1orf35 C1orf50 C20orf203 C21orf58 C2orf68 C8orf82 CACNB1 CAPN10 CBX6 CC2D1B CCDC142 CCDC78 CCNL1 CDK10 CDK5RAP3 CENATAC CENPT CFAP119 CHCHD7 CHORDC1 CHPF2 CHTOP CIAO3 CIRBP CISH CLASRP CLDN15 CLK1 CLK3 COASY COG1 COMMD3 COMMD4 COMTD1 COPS5 COPS6 COQ6 COQ8B COX19 COX20 CPSF4 CRELD1 CSKMT CSNK1E CSNK2B CTC1 CYB5R1 CYBC1 CYTH2 CZIB DALRD3 DBNL DBP DCTN3 DDAH2 DDB2 DDX11 DDX39A DDX39B DDX41 DDX5 DDX51 DDX55 DELE1 DENND4B DGCR8 DMAP1 DNAJC17 DNAJC2 DNM1 DNM2 DNPH1 DOK1 DPH7 DPM2 DRC4 DRC9 DRG2 DUS1L DUS4L DVL2 DXO DYRK1B E2F4 EEF1D EGLN2 EIF2B5 EIF2D EIF4A1 EIF4A2 ELMOD3 EME2 EMG1 ENGASE ENY2 ERVK3-1 ESPL1 EVL EXOC7 EXOSC1 EXOSC2 EXOSC3 EXOSC9 F2RL3 FAAP20 FADS3 FAHD2A FAM131A FAM219B FAM229A FAM76B FAM89B FANCA FASTK FASTKD4 FBXL6 FBXO22 FBXW5 FHIP2B FKBP11 FLAD1 FOXL2NB FSD1L FYRD1 GALE GALT GATD1 GATD3 GBA2 GCDH GFUS GGA1 GLI4 GLYCTK GMPPB GNL3 GPATCH4 GPS1 GPS2 GRHPR GSTK1 GSTZ1 GTF2H4 GTPBP2 GUK1 HAGHL HDDC3 HEMK1 HINT2 HMBS HMG20B HMGN1 HMGN2 HNRNPA3 HNRNPH1 HTRA2 HYPK IDH3B IFRD2 IKBKB IL18BP INO80E IPO4 IQCC ISCA2 ISYNA1 IVNS1ABP JMJD4 JRK KAT8 KCNJ14 KIF22 KLHL17 LBHD1 LMBR1L LOC102724594 LPCAT4 LPIN3 LRCH4 LRRC14 LRRC45 LRWD1 LSM8 LTB4R LTO1 LUC7L3 LY6G5B LZTR1 MACROH2A1 MAPK7 MAT2A MATR3 MCEE MCRIP2 MED22 MELTF METTL3 MIB2 MITD1 MLST8 MMP24OS MNMIP1 MOV10 MPI MPST MRI1 MRNIP MRPL20 MRPL38 MRPL46 MRPL55 MRPS14 MRPS18C MSH5 MSTO1 MTHFD2L MUS81 MUTYH MVK MXD3 MYL5 MZF1 MZT2A NAA10 NAA40 NAA80 NAGK NAT9 NCAPH2 NDUFA11 NDUFA5 NDUFAF3 NDUFAF8 NDUFS3 NDUFS7 NDUFS8 NDUFV1 NECAB3 NELFCD NELFE NIT1 NKIRAS2 NKTR NME3 NOL12 NOP16 NOP53 NPRL2 NSUN5 NT5C NUDT22 OGFOD2 ORMDL2 OSGEP PABPN1 PARP6 PAXX PCGF1 PCYT2 PEX10 PEX6 PFDN5 PGP PHKG2 PHYKPL PIDD1 PIF1 PIN1 PIP4P1 PKMYT1 PLEKHJ1 PNISR PNKP POLD4 POLL POLM POLR2H POLR3E PPIA PPIL2 PPOX PPP1R35 PPP1R3E PROSER3 PRP4K PRPF38B PRPF39 PRR14 PRR22 PRR5 PSD4 PSMC3IP PSME2 PSMG4 PTCD3 PTOV1 PYCR2 PYCR3 QTRT1 RAB24 RABGGTB RBM3 RBM4 RBM45 RCCD1 RELL2 REX1BD RFNG RFX5 RGS14 RHOT2 RMND5B RNASEH2C RNF207 RPAIN RPL10A RPL12 RPL27A RPL28 RPL29 RPL32 RPL37A RPS14 RPS16 RPS19BP1 RPS27 RPS28 RPS29 RPS6KB2 RPS6KL1 RRP1 RUSF1 SAFB2 SAP30BP SARS2 SAT1 SCRN2 SDR39U1 SELENBP1 SELENOH SELENOW SEPTIN5 SERF2 SETD6 SFXN2 SGSM3 SH2B1 SH3GLB2 SHFL SHPRH SIRT7 SIVA1 SKIC2 SLC12A9 SLC25A11 SLC25A39 SLC33A2 SLC37A4 SLC39A4 SLTM SMC4 SMIM1 SMIM29 SMPD2 SMUG1 SNF8 SNX13 SNX22 SPACA6 SPATA33 SPHK2 SPRYD4 SPSB2 SPTA1 SREK1 SRSF1 SRSF10 SRSF5 SRSF7 SSR4 STK16 STOML1 STX10 SURF1 TAF10 TAF1C TAF1D TARBP2 TBC1D17 TCHP TEDC1 TEDC2 TEPSIN THAP7 THTPA TMCO6 TMEM134 TMEM138 TMEM150A TMEM161B TMEM222 TMEM234 TMEM258 TMPRSS4 TOP3B TRA2B TRAPPC4 TRAPPC5 TRIM16 TRIM41 TRMT13 TRMT2A TRMT44 TRMU TRNAU1AP TRNT1 TRPT1 TSLIG3C TSPAN17 TSPAN31 TST TTC14 TTC31 TYK2 TYSND1 TYW5 U2AF1 U2AF1L4 U2SURP UAP1L1 UBA5 UBE2I UBXN1 UBXN11 UCP2 UFD1 UHRF2 UNC119 UQCRB URM1 UROD USP21 VAMP2 VILL VMP1 VPS52 WDR13 WDR45 WDR55 WDR62 WDR73 WRAP73 YDJC YJEFN3 ZBED6 ZBTB48 ZC3H10 ZFAND2B ZFTRAF1 ZFYVE19 ZGLP1 ZMYND19 ZNF276 ZNF518B ZNF576 ZNF692 ZNF747 ZRANB2 ZWINT
